Gene lists read by software from the paper's tables and supplementary files (Rummagene). Names were converted to human gene symbols, whatever the organism studied; row order is not kept.

Genes (43): PDCD1LG2, CD274, IL1B, STAT1, CD28, CD4, TNF, TNFRSF9, CD163, CD40, CXCL10, CCR2, IDO1, HAVCR2, LAG3, ICOS, CXCR6, CD27, RIGI, TGFB1, IFNG, CCL2, CTLA4, CD68, TNFRSF4, TNFRSF14, GATA3, CSF1R, MX1, TNFRSF18, CD244, TBX21, ADORA2A, IL10, CD8A, GZMB, CD2, FOXP3, KLRD1, VSIR, BTLA, ENTPD1, CD38
Column: koni-09-01-1708065-s001.docx-1-Immune_phenotypes; koni-09-01-1708065.nxml--Immune_phenotypes; koni-09-01-1708065.nxml--Immune_markers
Caption: Supplemental Material

Genes (42): IL10, CD244, ADORA2A, TNFRSF4, LAG3, CD2, CXCR6, TNF, IFNG, FOXP3, CCL2, CSF1R, KLRD1, CD8A, CD4, CD68, CD274, TNFRSF14, STAT1, CTLA4, TNFRSF18, CXCL10, IDO1, VSIR, ICOS, HAVCR2, BTLA, GATA3, CD28, TGFB1, PDCD1LG2, RIGI, CD163, IL1B, CD40, CD27, CCR2, ENTPD1, GZMB, CD38, MX1, TNFRSF9
Column: koni-09-01-1708065-s001.docx-2-Unnamed_0
Caption: Supplemental Material

Paper: PMC7028323
